Paper: PMC12661044 (part 5 of 12)
Gene lists read by software from the paper's tables and supplementary files (Rummagene). Names were converted to human gene symbols, whatever the organism studied; row order is not kept.

Column: 41598_2025_23435_MOESM9_ESM.xlsx-GDSC_TCGA_MITOSISi_EC_Doc-Gene_Symbol
Genes (981): KRT7 CACNA2D3 LPXN CD70 PTPRM GNG12 EPCAM SUSD3 HVCN1 CD151 SIX4 PMP22 KRT15 SLFN11 SPARC MLPH ADM TNFRSF12A SLC38A5 APBB1IP RASSF2 TMSB15A SRPX GFI1 GNAI1 CAVIN1 LAMC2 ERRFI1 LIMA1 GTSF1 GIMAP2 DYNLT3 LDAF1 TSPO AVPI1 BHLHE40 C1S E2F2 P2RY8 CRAT ZBTB38 SHROOM3 EZH2 CAST SAT1 DIP2C CRABP2 AHNAK SPRY2 ATP9A MATN2 CDC42EP3 TAGLN PLCL2 SNAI2 RHOC GULP1 PGAP4 P2RX5 AIF1 ITGAL RHEX EVA1A MTCL1 PACSIN3 NAV2 LURAP1L KLF4 C3 EBF1 CYB5R2 TFPI2 PDP1 UACA PKP3 CTDSPL MND1 AGR2 CYBA KIF15 PNPLA3 NR2F2 NELL2 PRKD1 FUCA2 NFKBIZ TNFRSF11B KRT5 PTPN6 LAMC1 CD74 GRK3 TUBB3 MITF AFAP1 CD55 CSK CADM1 BLVRB SLCO1B3 RBMS3 MMP7 GIMAP7 RAB11FIP5 ITGA3 TGIF1 RFXAP RAB32 KRT6A GLRX PRKCB DOCK10 MDK CDCP1 SQOR TIFA TMEM131L DOCK8 CORO1A ITGAV CRIM1 FERMT2 PTGR1 COL7A1 STAT5A TNFRSF17 XYLT1 FOSL1 SACK1H BAIAP2L1 INTS6L MFNG PLXNB2 CSF2RB GNA11 LOXL1 UPP1 COXFA4L3 CRYAB BCL11B TMEM158 TNFSF13B PITX2 DEF6 MYCBP2 ARHGAP4 TUSC3 FRMD6 FST CXCL8 LY86 COL4A2 LY6K CHST11 SERINC2 CXCR4 TBC1D10C HTATIP2 COL12A1 CDKN2C MYO1E PAPSS2 GRAMD2B CLECL1 DNAJC12 CARD8 CCND3 RBBP4 MNDA EFEMP2 CDH1 CEP15 S100P TMEM45A CLEC11A S100A6 GYPC COPZ2 MISP IL18 AXL APLP2 HSPA1B PDGFC GLCCI1 TLCD1 NCKAP1L S100A13 TESC GPR87 JUN BAG3 PTPN12 FOS NUP210 PRNP FNBP1 ARHGEF5 TCF4 FZD6 CDC14B SPP1 RCSD1 TUSC1 ACTN1 IGF2BP2 GPX8 LGALS3BP CXCL2 DDR1 MGAT4B PPP1R26 TPD52L1 LIMCH1 DHRS3 DLC1 PLOD1 IRF8 CTSB ZFP82 TUBB2A SELL ALOX5AP BLNK GAB3 TMBIM1 MYL9 CFL2 P4HA2 CLDN4 ITGB1 PLEC PLS3 CST3 SAMSN1 PVRIG IFT43 GOLM1 BEX1 E2F8 SLC43A1 COL4A5 FBXO32 IGFBP7 IGFLR1 DKK3 SVIL EPHA2 TPM2 ENAH MVP LAMP5 ANK3 SH2D3C HCST PROSER2 LRP11 GNG11 APOBEC3B AKR1C2 TIMP3 TSPAN6 TGM2 DSTN DNTT PLPP3 FOXD1 ZNF100 ADORA2B TFPI CEBPD CD48 RAMP1 ST6GAL1 SEMA3A LMO2 BAHCC1 CSAG1 DOCK11 VAV1 RND3 MS4A1 CD44 TNF TWF1 IL2RB TMC4 TMEM51 TRAF3IP3 SGCE STEAP1 S1PR4 CD79B ASPHD1 LCP2 GPX7 ARID3A CELSR1 BIN1 TGFBI LAMB1 DSG2 SLPI KDELR2 EMP2 CD300A SLC17A9 RAC2 RRAS LRRC8C PXK CST7 SMAGP RUBCNL NT5E ICAM2 SLC25A19 LTB SPINT2 MAP1B IER5L NFIB CD53 OPTN MBOAT2 HTRA3 ATF5 PTGFRN CCN2 MYO1G MICALL2 CYFIP2 NIBAN2 MYLK FGFBP1 EFEMP1 ITGA4 POU2AF1 PLEK HES4 SFN LAT LGALS3 PTPRC GEM CNTRL RAG1 CD59 PARVA QPCT MANBAL KRT13 PRRG1 CTSV YAP1 SASH3 ITGB5 HSPA1A P3H4 SERPINE1 PAM IGFBP3 TMEFF2 CLIC3 ADAM9 ANXA3 PERP ADIRF LAIR1 HES1 HSPB8 DOCK2 PIK3AP1 LAPTM5 NFATC3 PYCARD PRXL2C EPB41L4B RAB17 PON2 FMNL2 ALDH3A2 DHX32 PYGL HLA-DQB1 CDH3 LSR CMTM4 GPC1 LTBP2 ADA HIBADH GCSAM ZNF711 GPNMB INHBB S100A11 SRGN VEGFC BMP4 TACC2 C1R SPR CAV2 MICAL1 RAB31 WLS ENC1 LAMA3 NCKAP1 TNFAIP8 LAPTM4B SUMF1 ARHGAP45 SQSTM1 NLRC3 GPRC5C SNX7 CTSG NEK6 PALLD GAS2L3 COCH MYOF ANXA10 AGRN IL13RA1 CAVIN3 MCM2 SYK ARHGEF10 SYTL2 FHL2 PLK2 PLAUR ADRB2 EPS8 RHBDL2 CD9 TSPAN8 RBFOX2 LGMN SERPINB1 TIPE2 PDGFA JCHAIN TPST1 CD79A SH2D4A CYSTM1 LY75 CNN3 HLA-DRA LMNB1 ATAD5 CLEC2B PRR15 NREP TSKU CAP2 SEC11C EMB HHEX ACSL5 GPR65 ZNF671 RGS16 GTF2IRD1 BATF3 ADGRA3 DUSP1 DUSP2 MPDZ ITGA2 IL2RG TCL1A CYFIP1 NINJ2 TNC RBM38 FAM43A KCNK1 PAG1 WASL CSTA PDIK1L TP53I3 STAP1 RHOH BLM CCND1 FN1 KHDRBS3 BCAR3 ZNF107 PCBD1 COL5A1 TIMP1 JUP C4orf46 CCDC28B ESRP1 AKAP12 PLAU GPR18 ITGB2 MTARC2 TRIM47 IL1A CORO7 ALDH1A3 NPDC1 CA12 LGALS1 CTSA RAG2 RUNX3 IFIT1 MYO1B FYN STARD10 RARRES1 GZMB CHI3L2 SDC4 TBC1D2 AREG APOBEC3G LAT2 MYB NHSL3 GAS1 FSTL1 CXCL1 SH3PXD2B MS4A3 ARL4C HCLS1 GALNT11 ZNF462 CD38 IFI27 RNASE4 ALK TMEM98 KIFC3 RASAL3 CD69 MPP1 C19orf33 ODC1 CYTIP CENPV AP1M2 AKNA PLBD1 EVI2A DKK1 SULF2 TPM1 FNDC3B ZNF22 MSANTD3 TSPAN15 SIT1 PPP1R13L GDF15 STK10 ITM2A TSTD1 LUM N4BP2 ACSS1 PRSS57 TFAP2C RBPMS WDFY4 VASN FAM20C GAS6 MIMS2 SERTAD4 PIK3CG PPIC CFAP251 CD276 CALD1 CCN1 FLT3 CTSZ GSN AHR WWTR1 LAMB2 RNASE2 SDC1 HCFC1R1 TCEAL3 LYPD6B MB KLHL6 PLPP2 FLI1 ST6GALNAC2 CBR1 IFI6 CD3D LITAF ALDH5A1 RABGAP1L NINJ1 MYO1C ATP8B4 GNPDA1 MATK SIPA1L2 MX1 SLAIN1 ARHGDIB RASEF GMFG AMIGO2 COL4A1 COL18A1 RNASE6 RAB38 THSD4 CAMK2N1 TCEAL9 CDC42BPB STAP2 EMP1 DPCD TUBB6 LBR MEF2C ARHGEF6 S1PR5 AEBP1 EDN1 GSDME CLDN7 N4BP2L1 CAV1 ADGRL2 EGR1 HLA-DPA1 PLEKHA1 TMEM40 SATB1 CDS1 RGS20 PLEKHO1 POPDC3 SRXN1 BATF PHLDA1 LEF1 TCEAL4 FES FKBP10 FZD7 KRT18 CKAP4 ESRP2 NPY CDA PLEK2 LCK PDE7A MID1 ATP1B1 CTSS GIPC1 LCP1 RTL8A LDHB METRNL PINK1 CEMIP2 EVI2B RAB39B CD83 FJX1 LYL1 RGS13 DUSP5 SELENOW SH3D19 SNX9 TACSTD2 KRT19 EAF2 RAB34 BDNF NNMT TSPAN13 FLRT3 JAKMIP2 FBXO43 IKZF1 TM6SF1 CDC25A MXRA7 TBX3 THBS1 RIN2 F2RL1 RAB33A RHOBTB3 GPRC5A DCK SHC1 TNFRSF21 ARHGAP19 RNF128 ANXA4 KRT81 SNX24 TEAD4 AMER2 ARHGAP30 BTK TRIP6 TANC1 HSBP1L1 TCEAL1 SLC43A3 MYC LARP6 CLDN1 RHPN2 HTRA1 CTBP2 LCN2 TWIST1 F3 CTTN GNA15 FERMT3 EVL NASP NECTIN2 S100A10 TGFB1I1 EFNA1 S100A14 LTBR WWC1 IGFBP6 POLQ CDH2 METRN PPARG TMEM170B TUBA1A MOB3A TIMP2 LAYN CBFA2T3 HMGB1 SLA CALU RAB25 NUPR1 TSPAN4 SPN RASGRP2 DPYSL3 CYP24A1 ACAP1 IRAG2 HLA-DQA1 NRN1 UGCG PLCG2 PMEPA1 MAP4K1 SCG2 PAWR APP CTSL KDELR3 SLC44A3 PRAC1 IGLL1 ALDH2 PLAT MTUS1 ASAP2 IER3 ITPRIPL2 FOXC1 RRAGD WWC2 MECOM ZNF708 ELF3 EXT1 RAB13 UGT3A2 THAP10 HLA-DRB5 LMNA MMP1 DUSP4 SPOCK1 HEBP1 SERPINE2 FAM117A BACE2 TOM1L1 SERPINB5 PRSS23 ORC1 CLIP4 CAPN2 CD247 PTPRK CCR7 BCL9L HMGN5 USP44 IGFBP2 KRT17 MYO6 LIG1 RTL8C KRT8 AJUBA TJP1 CPE SH2D1A SOWAHC NECTIN3 FLNC SSBP2 PXDC1 COL17A1 NMU PTPRF DSP FAM241B PTPN22 MYO1F BEND5 CTNNA1 ELF1 EGFR SEMA3C BAMBI FLNB TSC22D1 HMX2 AKR1C1 FAM114A1 MT2A MARCKS S100A2 TSPAN1 ANXA2 TRNP1 ABCC3 IQGAP2 ID1 WIPI1 VPREB1 DAB2 SOX9 BLVRA CCL3 TPBG PTPRCAP ARMH1 SH3BGRL TESPA1 ST8SIA4 MLF1 ARHGAP15 TAF5 ADAMTS1 KLF5 TRIM2 TOP2B PTGES MUC20 ANXA5 ATP8B1 COL1A2 CST6 CD109 ASPH SDC2 CCDC80 OSBPL1A FTH1 SLC67A1 P2RX1 MET LDOC1 MGLL CELF2 ME1 MAL2 MMP14 C16orf54 FAT1 SGK1 SRPX2 TASL ALPK2 HSPA2 MPZL2 PLOD2 DCBLD2 RFTN1 RGS18 TM4SF1 TLE1 FOXQ1 INPP1 COL8A1 ANXA1 ITGA6 GBP3 RAI14 CD52 GATA6 FILIP1L GALNT3 CAMSAP2 STC2 PHLDB2 SERPINH1 SERPINB6 ZNF92 AHNAK2 TNNT1 PTPN7 WIPF1 CYSLTR1 LAMB3 LST1 FOXL2 ARHGAP29 RHOD VRK1 MLLT11 CENPU SMARCA1 BEX3 MT1E COL16A1 RNASEH2B PIR KRT14 MOCOS SLC16A4 SPATS2L INHBA IFITM3 S100A16 GPX2 NRROS RPS4Y1 PTK2 KRT80 NCF4 BCL2 PDLIM1 MEIS1 NTN4 DUSP23 YES1 BIN2 PHLDA2 NQO1 PROCR PRKAG2 MGST1 SCEL

Column: 41598_2025_23435_MOESM9_ESM.xlsx-GDSC_TCGA_MITOSISi_EMC_Doc-Gene_Symbol
Genes (967): RGS16 ARHGAP15 INHBA CALD1 RCSD1 PAM S100A2 NRROS CTBP2 SERINC2 ANXA1 RRAGD CSK CCND3 VRK1 PLXNB2 MOCOS SPATS2L APLP2 ACSS1 RNASE4 S100A16 MECOM ENC1 TNFRSF17 APOBEC3G CXCL2 PHLDB2 WIPI1 SAMSN1 SIX4 HSPA1B SDC2 CDH1 ALDH2 FOXL2 TWIST1 ADORA2B TBC1D10C DDR1 GAB3 SOWAHC TP53I3 HIBADH LGMN RGS20 DUSP1 RBPMS PTGFRN HCST PTPRC MICAL1 SERTAD4 NFKBIZ TMEM45A PLEKHO1 BAIAP2L1 CSF2RB PDP1 TCL1A TPM1 SEMA3C SLFN11 SQOR CHI3L2 GRK3 KCNK1 BLNK SVIL TCEAL4 ID1 SASH3 CD109 DUSP2 INHBB COL4A5 ZFP82 CLEC11A SH3D19 LUM TCF4 TSPAN13 BLM TMEM131L ACAP1 AREG SLAIN1 PPARG LAMB1 TCEAL3 IFT43 TM6SF1 ARHGEF5 HLA-DQB1 FAT1 C16orf54 LY75 IGFBP3 PDGFC GSDME NMU GAS1 YAP1 WWC1 JUN CXCR4 KRT5 TCEAL1 EFNA1 SUMF1 PLOD1 PXK PROSER2 HLA-DQA1 MCM2 AKR1C1 EBF1 MYCBP2 CST3 IL18 GPR87 TGFBI CD79A ST6GALNAC2 EPB41L4B TSPAN15 UGCG CLIP4 DSG2 C4orf46 TPST1 MSANTD3 JCHAIN EMP1 ITGB1 NREP ARHGAP30 RGS13 GLCCI1 IL13RA1 SEMA3A LSR DUSP4 SPR TMEFF2 TNC TSPO ARHGEF6 KIFC3 SACK1H CLDN1 DOCK10 AGR2 COL4A1 CBFA2T3 CXCL1 KDELR2 LAMA3 COCH LGALS3BP CYB5R2 PRSS23 KRT17 CD48 TUBB2A LBR PRKAG2 BIN1 PLPP2 PON2 PTPRM MANBAL EGFR FLI1 PPP1R13L KLHL6 FAM114A1 CYFIP1 KRT7 MYO1E AXL BAG3 ORC1 PGAP4 DKK1 CLDN4 PAG1 RAB32 LAT2 RAG2 TUBB3 SOX9 BMP4 AP1M2 SH2D1A EAF2 FLNB TIMP2 CELF2 RASAL3 RHOH PRKCB MPZL2 FAM43A LURAP1L COL1A2 NUPR1 RGS18 MB CDH2 RAB17 HHEX TMC4 UPP1 CYSLTR1 INPP1 BATF3 SATB1 BATF PLAUR ELF3 RAB13 DHRS3 PTPN6 RFTN1 NR2F2 PAWR PTPRF CD3D SIPA1L2 LTBP2 LDOC1 HTRA1 ALDH3A2 RHPN2 SPINT2 TAF5 RHEX MYLK ARID3A RAMP1 IFIT1 PXDC1 CADM1 ARHGDIB SLC44A3 ELF1 MLLT11 COL4A2 BEND5 ODC1 ESRP2 LITAF AHNAK MYO6 ATP8B1 NEK6 GZMB SHC1 HLA-DRB5 CD247 KLF4 TESPA1 IFI27 TSPAN4 RPS4Y1 TRAF3IP3 IRAG2 SLC25A19 N4BP2L1 TCEAL9 TMEM98 ZNF711 CA12 HES1 MTUS1 SYTL2 FBXO32 TFPI2 ARHGAP29 MYO1C SAT1 NQO1 IRF8 HMGN5 CDA HLA-DPA1 LYL1 CLEC2B CST7 TUSC3 ATF5 APP TMEM51 CDC14B EPS8 COL12A1 CEBPD GPRC5C P2RX1 NIBAN2 ZNF92 TOM1L1 LMO2 SYK ICAM2 NFIB SPRY2 BAMBI CD59 MTCL1 COPZ2 P4HA2 GPR65 APBB1IP SH2D3C FSTL1 APOBEC3B NNMT SNX24 RRAS HEBP1 CCN2 PITX2 C1S TWF1 STAT5A S1PR4 NPDC1 LAMC2 GNA11 GSN GPX7 CDC25A AKR1C2 CD9 ERRFI1 LAPTM5 CDS1 LEF1 AJUBA LY86 STAP1 MAP1B EVA1A KRT14 TBX3 DOCK8 DCK CYTIP LAMC1 CTSZ FKBP10 CD83 TMBIM1 TIMP1 CD74 AHNAK2 MEF2C DHX32 SQSTM1 LCP2 ST8SIA4 THAP10 LST1 PRNP VAV1 ADM TPM2 MLF1 TOP2B MS4A3 F3 MS4A1 NLRC3 SH3PXD2B FAM20C GBP3 FOSL1 CNN3 HSPA2 MATN2 MIMS2 METRNL PYCARD CLDN7 FOXC1 FAM241B TNFSF13B SLCO1B3 SRXN1 ATP8B4 TMEM40 C3 GNG11 MARCKS TNFRSF12A WIPF1 SLC43A1 MMP7 HTRA3 CD70 GPX2 SFN LCK GOLM1 CTSA GIMAP7 SPP1 MET RAB25 FAM117A SHROOM3 PKP3 TNFAIP8 CCDC80 ITGAL GPC1 LTB IER3 RUBCNL FYN CYBA HSPB8 POLQ EVI2A ACSL5 PINK1 COL16A1 LAIR1 MGAT4B FN1 RNASE6 IGFBP2 PLEK FOXQ1 BCL2 STEAP1 SGK1 WWTR1 ARHGAP4 MGLL LYPD6B MXRA7 NFATC3 GULP1 TLE1 PTPN12 ITGA2 FTH1 HMX2 PNPLA3 STK10 FST DEF6 GPNMB CD69 HLA-DRA DAB2 LAMB2 MMP1 MGST1 SUSD3 GEM RAI14 RTL8A KRT80 MTARC2 PTGR1 ATP9A CAMSAP2 RARRES1 PROCR RAG1 RUNX3 S100A10 EFEMP2 NECTIN3 HSPA1A NUP210 CXCL8 SGCE TASL S100A6 TM4SF1 FRMD6 MYO1F JUP GALNT3 CLECL1 MFNG MDK COL7A1 AGRN IGFLR1 KDELR3 COL5A1 CD44 NTN4 TIMP3 GTSF1 ADGRL2 SELL FNBP1 TNFRSF11B ARHGEF10 IGFBP6 GPX8 LY6K SRGN SLC38A5 ITGB2 NAV2 TIPE2 KRT6A ENAH CAP2 LMNB1 EVI2B CRYAB MVP BEX3 LDAF1 CELSR1 LIG1 PERP EGR1 PLS3 SCEL MEIS1 LRP11 ASAP2 ADAMTS1 KHDRBS3 AKAP12 CLIC3 ZNF22 KRT18 SNAI2 CALU PALLD CD151 LIMCH1 PTPN7 CTSV TMEM170B YES1 MMP14 FLRT3 VPREB1 TUBB6 EPCAM SPARC ANK3 SERPINE2 TIFA ADIRF LPXN ASPHD1 SNX9 CTDSPL C19orf33 ITGB5 LRRC8C ADAM9 FMNL2 PPP1R26 BCAR3 GNAI1 DKK3 HMGB1 CD52 CTSL BAHCC1 ATAD5 COL8A1 SH2D4A SERPINH1 BACE2 IFI6 TSC22D1 MNDA ZNF708 HVCN1 IL1A CAV2 PRXL2C S100A14 KRT15 BCL9L CTNNA1 TNNT1 TJP1 BEX1 GLRX KIF15 UGT3A2 MISP MATK TSPAN1 CHST11 FNDC3B SELENOW SERPINE1 PLEC EDN1 LMNA LAYN GNPDA1 QPCT CAMK2N1 LARP6 CMTM4 FBXO43 KLF5 CORO1A ITGA3 PLBD1 CDC42BPB RHOBTB3 IGF2BP2 COL18A1 PPIC HCFC1R1 AMER2 GYPC NHSL3 ACTN1 SLPI LGALS3 SLA EFEMP1 NCKAP1 PARVA SERPINB5 CCDC28B RBMS3 ZNF100 POPDC3 RAB39B MITF FJX1 CENPV TGIF1 PMP22 CFAP251 FZD6 GRAMD2B P3H4 SDC1 NRN1 GIMAP2 MT2A TSPAN6 GPR18 MX1 SIT1 BLVRB NINJ2 SLC43A3 CPE ALK C1R TFPI ARL4C E2F2 PLAU LDHB TNF GAS2L3 MPP1 PLPP3 TSPAN8 ZNF671 NCKAP1L RASSF2 SSBP2 NASP SULF2 IQGAP2 TEAD4 PLK2 METRN PHLDA1 LCN2 AFAP1 MT1E TPD52L1 RASEF CRIM1 RHOC PLEKHA1 ALDH1A3 LAMP5 IL2RG DSP PDLIM1 RTL8C LAPTM4B LAT MPDZ OSBPL1A PAPSS2 CCR7 HTATIP2 DYNLT3 CD38 KRT8 WDFY4 STC2 ITM2A PRRG1 GALNT11 MYB KRT81 TACSTD2 PTK2 GNA15 CYP24A1 PTPRK TGFB1I1 TACC2 PLOD2 PRR15 S100A11 NPY AMIGO2 MYO1B RBM38 GTF2IRD1 RNF128 ANXA3 WLS ITGA6 TRIM2 SLC16A4 MYO1G RNASEH2B TAGLN E2F8 ARHGAP19 ADGRA3 FLNC CST6 CBR1 CD53 CD276 RNASE2 DLC1 PHLDA2 RHOD ZBTB38 BCL11B SRPX ABCC3 MBOAT2 CTSB CTSS PCBD1 SCG2 FILIP1L XYLT1 CYFIP2 CAST NELL2 RFXAP S100A13 MLPH ST6GAL1 DPYSL3 SPN TNFRSF21 PYGL TRIM47 GDF15 WASL VASN NINJ1 FHL2 NECTIN2 ARMH1 BIN2 ALDH5A1 CAV1 POU2AF1 CEP15 SLC67A1 RBFOX2 KRT13 CORO7 GIPC1 LOXL1 DUSP5 RBBP4 RND3 ZNF462 LCP1 RABGAP1L AHR SPOCK1 CD55 SEC11C RAB38 USP44 GATA6 TBC1D2 ANXA2 ZNF107 RASGRP2 VEGFC ALOX5AP HCLS1 CKAP4 IFITM3 PTPN22 CTTN AVPI1 ANXA5 DOCK2 ASPH P2RX5 IGLL1 MICALL2 DCBLD2 PDGFA RAB33A PDIK1L DNTT RAC2 CARD8 AIF1 PACSIN3 TPBG CRAT CSTA CTSG PIR NT5E PMEPA1 ATP1B1 ANXA4 DNAJC12 SH3BGRL CD79B PLEK2 GCSAM RIN2 DSTN FERMT2 ME1 BDNF SMARCA1 TRIP6 RAB34 MOB3A CNTRL LGALS1 RAB11FIP5 F2RL1 PLAT MND1 LTBR PIK3CG CRABP2 FES WWC2 RHBDL2 SERPINB1 BLVRA CDC42EP3 JAKMIP2 AKNA FERMT3 S100P TANC1 CYSTM1 ADRB2 IL2RB MUC20 PTGES CACNA2D3 TESC ESRP1 CAPN2 GFI1 CDCP1 GMFG N4BP2 EZH2 EVL EMP2 CCN1 IKZF1 RAB31 GAS6 OPTN PVRIG ITGA4 FLT3 FUCA2 THSD4 SNX7 CDKN2C CEMIP2 KRT19 TFAP2C ARHGAP45 TGM2 MID1 ADA CD300A PLCG2 CSAG1 FOS TMSB15A HES4 MAP4K1 ANXA10 ITPRIPL2 SERPINB6 FZD7 CENPU COXFA4L3 DIP2C TLCD1 GNG12 CDH3 CAVIN1 CAVIN3 DUSP23 NCF4 MYC MYL9 GPRC5A S1PR5 EMB LIMA1 PRSS57 CFL2 UACA STAP2 PDE7A SLC17A9 PIK3AP1 EXT1 ALPK2 BTK PRKD1 CCND1 DOCK11 TSKU SDC4 BHLHE40 LAMB3 AEBP1 THBS1 FGFBP1 DPCD STARD10 PLCL2 ITGAV MYOF CCL3 INTS6L EPHA2 SRPX2 COL17A1

Column: 41598_2025_23435_MOESM9_ESM.xlsx-GDSC_TCGA_CYTOi_EM_Pac-Gene_Symbol
Genes (824): IER3 PHLDB2 SUSD3 NQO1 SASH3 SELENOP SSBP2 TNNT1 LY6K CDA DTX1 GTF2IRD1 CD79B FTH1 NNMT SERPINE1 NEXN DDR1 PALLD KCTD3 SDC4 YAP1 LGALS3 BCAT1 ARHGAP45 AIF1 DSE GAL S100A2 TSPO YES1 YBX3 FAT2 DKK1 ACTN1 EAF2 VEGFC CDH3 FAM20C FST ALOX5AP ZHX2 EXT1 MMP10 GNA11 SLC44A3 MT1E SHROOM3 COL3A1 CCN2 SNX9 CAPG TACSTD2 RAB39B ICA1 MAP1B KCNK1 IGFBP3 ANGPT1 RASSF2 LRP11 MTARC2 PLOD2 IRF6 LLGL2 IFI16 TNFSF10 POGLUT3 RASEF ARHGEF10 PARVA CTBP2 APBB1IP CNKSR3 HVCN1 GPRC5A HDGFL3 RAB17 EGR1 S100A8 TSPAN6 MIMS2 ZEB1 COL7A1 KRT6A EMP1 PPARG FOS RHOH EVL BEX3 MMP1 CFL2 NMU TSPAN1 LSR SERPINE2 STARD10 LAIR1 AMIGO2 CNN3 DUSP23 SVIP VPREB3 ARHGAP30 TIMP2 COL4A2 SHTN1 MYO6 COL18A1 CLDN4 CXCL1 GLI3 CD38 ELF3 FOXQ1 SERINC2 SYK NRROS CASP1 KRT13 RTL8C MS4A1 TIFA BMP4 EPPK1 GCHFR E2F2 RCSD1 EDN1 GOLM1 ALDH1A1 TIMP3 GRAP LAMB2 DKK3 TNC PRXL2A TNFRSF21 OCIAD2 PRSS57 GYPC CYBA IFITM3 SELENOW RASGRP2 PLK2 BLNK AHNAK2 C19orf33 SGK1 MGST3 KRT80 COL4A5 MATN2 GSN DNAJC12 SOWAHC SIX4 TASL SH2D4A AIM2 CD55 CTSH ATP1B1 EFEMP1 SRPX2 SGCE RGS16 TAF4B GBP3 SEPTIN6 CYP24A1 CD48 CTSV F3 PIM2 HSPA1A PMAIP1 PLAU CLECL1 LACTB2 SERPINB5 RAB32 THBS2 CAMK2N1 BACH2 IL18 TESC BASP1 ANK3 GLCCI1 SULF2 JCHAIN GDF15 TMEM131L ENAH DUSP4 SCARB2 NUPR1 TCEAL1 SFN PPP1R26 BEX1 HLA-DPA1 FN1 IGF2BP2 PYGL CTSS TRAF3IP3 ADIRF MPZL2 ANXA2 AKR1C2 DLK2 HLA-DMA PRKAG2 IRAG2 DCBLD2 S100A7 MMP13 SYCP2 QPRT TUSC3 CAST CCN1 LEF1 LIMA1 ERRFI1 CD69 MS4A3 CD53 SNAI2 CDCA7 RNF128 WLS P2RY10 GLIPR1 LCN2 SH2D3C TMEM40 PMP22 PLBD1 LTBP2 CAV2 PLPP3 CELF2 TEAD4 TCF4 NCF4 ZNF22 OSBPL1A LY86 FKBP10 EML6 GPR65 CBFA2T3 ME1 DEF6 HOXD10 UACA ADAM9 NFIB SERPINB3 ADA S100A10 CXCR4 RAC2 CAP2 AP1M2 KRT19 KIF15 KDELR3 PLAUR EPHA2 BLM LAT2 NR2F2 TGFBI ANXA10 LAPTM4B CEP15 PLEK2 CRYAB EPS8 AK4 PRR15 CHI3L2 CXCL8 ACAP1 SLA FLI1 SDC1 NPDC1 AXL C1RL BACE2 RAG2 LAMB3 CALD1 PRKCZ AREG RNF130 ITGB1 CLEC2D WWC1 ARHGAP19 ST6GALNAC2 KRT18 COL17A1 ASAP2 RAI14 TBC1D2 CLDN7 NID2 ARHGEF5 PLPP2 MND1 PLOD1 CCR7 KRT14 DSP AHNAK CDH1 FAT1 UPP1 FLNB SRXN1 LCP2 CD276 POU2AF1 MYO1C PHLDA2 DOCK10 TJP1 IL13RA1 NT5E ASRGL1 HES1 TSPAN13 RAB33A ITGA4 TENT5A PLAAT4 SLC67A1 APOBEC3G MLF1 LTB LAMC2 SLFN11 SPINT2 TIMP1 ADM HSPA1B ALDH3A2 P2RX5 LMNA ICAM2 JUN VPREB1 ANXA1 TCF3 CD44 KRT17 TCL1A SPARC ATF5 DHRS3 DAPP1 CTNNA1 PCBD1 GATA6 FOXF2 KLF4 MMP14 TPBG ID1 S100P HEBP1 NECTIN2 PXDC1 RTL8A AHR CXCL2 PRRG1 SLAIN1 GIMAP2 PTGR1 PPM1H AKR1C1 LGALS3BP PROSER2 SACS IFI27 ANXA3 BTK FCRLA ZNF83 DOCK11 LGALS1 SLCO1B3 NREP COL1A1 BLK RHBDL2 THBS1 SAMSN1 MSN LTBR FSTL1 RRAS PRSS23 RGS13 OVOL2 RIPOR2 TCEAL9 CLIC3 PDLIM1 TCEAL3 ADGRA3 HTRA1 FHL2 FERMT2 TM4SF1 MEST CDH13 DUSP5 SLPI GTSF1 SRGN PIR LAMC1 JUP HES4 ASPH TBC1D8 CD70 RHPN2 S1PR5 NME3 SLC27A2 HLA-DRA FOXC1 INHBB SEMA3A GPR18 SPOCK1 LYL1 FERMT1 CDS1 NIBAN3 EGFR PON2 EPCAM NQO2 RGS18 RNASEH2B MECOM EBF1 C1S KHDRBS3 TMC4 MYOF FGFBP1 IFITM2 TSPYL5 ODC1 TESPA1 MARCKS TUBB2A LST1 SPATS2L MID1 GPR160 VRK1 ARMH1 C3 PLEK PDGFA SERPINB6 CEBPD PSMB9 ADORA2B S100A9 PXDN RIN2 RGS1 PLAT KLF5 APP ACTA2 MGLL TEX19 GAS6 ATP9A HLA-DPB1 SH3PXD2B KCNJ15 SPINT1 MB KRT5 PDLIM4 MOCOS HTATIP2 IGLL1 SPP1 NCKAP1L FUCA2 CST6 ESRP2 IGFBP6 KLHL6 AGR2 CAV1 RAB31 IKZF1 PIK3AP1 ARHGDIB JAKMIP2 FRMD6 PERP KRT15 ARHGAP15 BLVRA CST7 CSTA DSG2 EMP2 PAM GPRC5C PTPRC PPIC SIT1 EMB C1R TAGLN MYLK COL4A1 MAP4K1 ARHGAP23 ITGA2 IL1A EFEMP2 MMP7 COXFA4L3 RBM47 GPX8 SERPINB2 OAF ESRP1 INHBA GMFG PSMB8 LMO2 MYO1B STC2 MUC20 PCDH9 RUNX3 LY75 CAPN2 ALDH1A3 NTN4 WWTR1 EVI2A ZCCHC7 GNG12 ENC1 SP110 MGST1 ITPRIPL2 RAB38 GALNT3 S100A11 STEAP1 HSPA2 CYB5A OASL INPP1 CD83 GPNMB AKNA VAV1 COL5A1 AEBP1 CRAT RAB34 PAWR S100A13 GAS2L3 TAF5 GPX7 IFITM1 BCAR3 RAG1 CDC42EP3 ST6GAL1 CDCP1 GJB5 CTSB HLA-DQA1 GPX2 PMEPA1 TENM2 PRXL2C TLCD1 GCSAM NLRC3 CORO1A PKP2 MYO1G ADRB2 P4HA2 GBP1 LARP6 PLCG2 LCK CYBRD1 CLDN1 ITM2A ARHGAP29 RIMS3 TMBIM1 FBXO32 NFKBIZ ITGAL TNFAIP8 DHX32 TUBB6 PLEKHA1 CYFIP2 DDX60 SPRY2 TNFRSF17 RHOBTB3 MAP7 NRIP1 IRF8 WIPF1 LITAF BNC1 CTSL CRABP2 LYPD6B TRIM2 LGMN MBOAT2 COL1A2 NIBAN2 POPDC3 MFNG TOM1L1 SCG2 DOCK8 SVIL PAPSS2 BMAL2 SMARCA1 CAMSAP2 S100A6 CTDSPL COL11A1 ITGB2 PHLDA1 SEC11C CTTN HCST PTPN22 SCEL RAB11FIP5 CYTIP GALNT11 KRT8 PVRIG RPS4Y1 SOX9 PTHLH PLSCR1 COL5A2 DCK FOXL2 CCND1 OPTN CD74 GLMP CKAP4 SAA1 NEURL1B SEPTIN1 CNTRL TGIF1 S100A14 RUBCNL FZD6 FILIP1L RHOC GSDME TCEAL4 HAPLN1 HOOK1 LDHB WDFY4 MDK IL1B GALNT18 LIMCH1 ADGRA2 CCDC80 TCL1B AGRN EVI2B MYB SYTL2 NCKAP1 CD79A PRKCB CD72 TMEM51 ARHGAP32 SELL VPS37B CTSG CDC25A FYN CTSZ PRNP GNAI1 SNX7 LAPTM5 SRPX MICALL2 ID2 CMTM4 FOSL1 PLS3 SERPINH1 SLC16A3 SPR KRT7 CD3D STAP1 SQSTM1 CHST2 BAIAP2L1 TPD52L1 NLRP11 PROCR LPXN VSNL1 MT2A CD59 RFTN1 CD151 PTGFRN LAMA3 CD9 TRIP6 HLA-DMB RAB25 VIM BIN2 CBR1 PTPRF CFH RASAL3 RGS20 CD52 FERMT3 TIPE2 ULBP2 TBC1D10C KRTCAP3 LUM BAMBI LDAF1 FAP CFAP251 S100A16 ITGA6 TRIM22 KRT6B AVPI1 DSC3 BLVRB TMEM45A LOX COL8A1 THAP10 TNFRSF12A MYL9 TES CST3 TCIM AJUBA CELSR1 RND3 HCLS1 ZNF101 PTPRK LCP1 RAB13 PIMREG TSPAN8 MISP CYFIP1 BCL2A1 PIK3CG DOCK2 ATP8B1 STAP2 GULP1 ANXA4 TNFAIP3 GPR87 FNDC3B ITGB5 IFIT1 EFNA1 PKP3 SACK1H BAG3 BEX2 RHOD DSG3

Column: 41598_2025_23435_MOESM9_ESM.xlsx-GDSC_TCGA_CYTOi_EC_Pac-Gene_Symbol; 41598_2025_23435_MOESM9_ESM.xlsx-GDSC_PDX_TCGA_CYTOi_EC_S1-Gene_Symbol; 41598_2025_23435_MOESM9_ESM.xlsx-GDSC_PDX_TCGA_CYTOi_EC_S3-Gene_Symbol
Genes (775): LYL1 HLA-DRA EMP1 HLA-DQA1 MAP1B TMEM51 WIPF1 KRT15 PLPP3 PLK2 ITGA6 ANXA2 MICALL2 KCNK1 OAF IRF8 LOX PIK3AP1 LYPD6B TNFAIP8 JUP GULP1 GLCCI1 LMNA CYFIP2 PLBD1 ALOX5AP BLM FOXD1 SIX4 ESRP1 FOXC1 PMEPA1 S1PR5 GCSAM EXT1 CYB5A CTSL LACTB2 ODC1 LIMA1 IL18 CD38 INHBA PPM1H CCN2 NRROS ARHGAP45 DSE PAPSS2 KRT5 ARMH1 TNC ITGA4 GALNT11 RASGRP2 KCTD3 GDF15 S100A16 HVCN1 AEBP1 CST7 MND1 LDAF1 ZCCHC7 VPS37B TCF3 PRKAG2 BMP4 CMTM4 IRAG2 TRIM22 SERPINB5 SAMSN1 THBS1 MDK KRT17 PMP22 NEXN RFTN1 ULBP2 PPARG S100A13 MMP10 AHNAK2 CAMSAP2 RGS16 CLIC3 MYB ANXA10 CST3 SLFN11 ICA1 TCIM PON2 S100A11 PAWR FTH1 ACAP1 RHOD OCIAD2 FKBP10 AIF1 NCKAP1 PRXL2A SAA1 SPP1 LAMB3 MGST3 PCBD1 CTSZ GALNT3 FZD6 MYO1C TJP1 SCARB2 CYBRD1 BASP1 NLRP11 SERPINB6 CD70 COL5A2 GSN SNAI2 RAB11FIP5 NUPR1 DUSP23 BMAL2 PIK3CG ADM RASEF PROCR DTX1 ZNF83 RCSD1 CFAP251 HLA-DMA SMAGP CXCL1 COXFA4L3 RAI14 DUSP5 SGK1 TESPA1 CDH3 GLI3 EVL HES1 AREG ME1 MAP4K1 LCP2 ZEB1 TOM1L1 ASPH FILIP1L CHST2 KRT6B HSPA2 CD276 FRMD6 DCK GPRC5C DOCK2 WDFY4 CAP2 PXDC1 NPDC1 SPATS2L PTPRCAP ENAH NFIB COL17A1 SPRY2 FAT2 TMC4 GOLM1 SPARC CRYAB PLOD2 YAP1 WWTR1 AHR CEP15 DDX60 F3 TBC1D8 IL1A CTDSPL LRP11 RND3 FERMT1 LIMCH1 EFEMP1 HAPLN1 ADRB2 HTRA1 LY75 CD3D SERPINE2 GPR65 ATP8B1 ADAM9 TAF5 KLF4 KHDRBS3 PSMB8 RGS18 PHLDA1 SELL ARHGEF10 IGF2BP2 TIPE2 GSDME LY6K BLVRB FUCA2 CAPG MOCOS STC2 IL1B CDH1 CXCL2 SH3PXD2B CXCL8 MEST RAG1 UPP1 SIT1 PLCG2 JUN CLECL1 IGFBP7 CCDC80 TPD52L1 CSTA HLA-DMB GMFG NID2 MT2A LGMN PRSS57 EPCAM PLSCR1 TAF4B EFNA1 IKZF1 ICAM2 MMP14 IFI27 CORO1A RRAS AJUBA S100A8 PTPRF HOOK1 NQO2 CTSG LITAF MT1E ELF3 EAF2 GPR87 E2F2 CD52 HCLS1 CDC42EP3 IGFBP6 TACSTD2 CBR1 GPX7 SYTL2 KLHL6 SPOCK1 KRT13 KIF15 CDCP1 GBP3 VRK1 LST1 POGLUT3 PTHLH ITPRIPL2 SLC44A3 FOXL2 PLOD1 BAIAP2L1 KRTCAP3 NFKBIZ ANXA3 ARHGEF5 COL3A1 RAB13 ARHGAP30 CYTIP RHOBTB3 CD151 SHTN1 FERMT3 PERP RHPN2 SLA TGIF1 TRIM2 DLK2 RUNX3 MIMS2 ITGAL ID2 ADORA2B RASSF2 PDLIM1 NIBAN3 C1R P4HA2 HTATIP2 ACTN1 CD69 SSBP2 CD59 ZHX2 ANXA4 FN1 KCNJ15 ADA LTBR RHBDL2 SOWAHC TCL1B IGFBP3 CD72 SLAIN1 COL8A1 LAPTM4B ID1 GNG12 OVOL2 RGS1 NRIP1 KRT18 ST6GAL1 FOXF2 ARHGDIB LDHB COL4A2 TSPAN8 EPS8 EGFR DAPP1 OPTN CD74 COL18A1 LAMB2 SYK COL4A1 DCBLD2 TES NREP LSR PLAUR THAP10 LARP6 ZNF101 LMO2 EMP2 POU2AF1 GPR160 CLEC2D MS4A3 GPRC5A ATF5 ENC1 MECOM SERINC2 SOX9 SPR STARD10 IFFO2 GAS2L3 MYO1B SRGN BLNK FSTL1 NT5E HSPA1A EVI2B IRF6 TIFA HCST MTARC2 CHI3L2 AKR1C2 TCF4 CLDN4 ARHGAP29 PTPRK COL7A1 CDC25A LEF1 CYBA KLF5 BCAR3 ACTA2 S100P PIMREG LAPTM5 PHLDB2 CD79B NTN4 DNAJC12 TCL1A SERPINB2 LAMC2 LTBP2 HSPA1B PCDH9 TMBIM1 EMB PPIC RAB32 STAP2 CYP24A1 S100A2 CD53 C1S LUM AHNAK TMEM131L ADGRA2 DEF6 RASAL3 KRT7 INPP1 AVPI1 RIPOR2 SLCO1B3 VIM GYPC BACH2 WLS RNASEH2B COL5A1 GBP1 VSNL1 MS4A1 ARHGAP32 GLIPR1 FBXO32 TUBA1A HLA-DPB1 RAB38 ANXA1 CTBP2 CLDN7 MARCKS FOXQ1 GALNT18 ANGPT1 TIMP2 SERPINE1 PALLD RAG2 DKK1 FGFBP1 SELENOP CEBPD NME3 DOCK10 JCHAIN SH2D3C CRAT BLVRA CAV1 UACA PYGL KRT14 DDR1 SP110 POPDC3 ITGB1 GPNMB ALDH1A3 RAB17 NR2F2 DKK3 ARHGAP15 SLC16A3 CELF2 PLEK CDCA7 PLAT SEMA3A MYLK CDS1 KRT6A AXL C19orf33 SDC4 PLAAT4 CDA BAG3 ALDH3A2 DSP APP CNKSR3 TM4SF1 SDC1 MUC20 SELENOW PPP1R26 YES1 SCEL SLC67A1 CAPN2 CD48 NECTIN2 CD79A ASRGL1 PDLIM4 SNX9 ATP1B1 PXDN SH2D4A AK4 SERPINH1 CDH13 PRSS23 VAV1 LAMA3 MBOAT2 GAL CAV2 S100A7 CNTRL WWC1 NLRC3 TSPAN13 COL1A1 ZNF22 TMEM40 IFIT1 FOS TPBG MGLL MAP7 LTB RHOC C1RL PTGR1 DUSP4 AGR2 JAKMIP2 INHBB TNFSF10 FHL2 PRR15 CAMK2N1 THBS2 TBC1D10C HLA-DPA1 HOXD10 BAMBI SLC27A2 ITGA2 VEGFC KRT19 MPZL2 CRABP2 TNFRSF21 SRXN1 PARVA BCAT1 BCL2A1 RAB34 GNA11 SHROOM3 KRT8 TENM2 LGALS3BP PMAIP1 CFH CXCR4 FLI1 RNF130 ITGB5 SVIL ALDH1A1 EPPK1 IFI16 PTPRC AP1M2 SYCP2 ADGRA3 MYOF TEAD4 SCG2 BACE2 EFEMP2 CTSB PHLDA2 ESRP2 CTSH FERMT2 MMP1 LY86 MYO1G SNX7 GCHFR CFL2 FST AIM2 OASL C3 RBM47 TUBB2A TNNT1 CD44 MLF1 TGFBI EBF1 MMP13 SQSTM1 TNFRSF17 LAIR1 GIMAP2 GPX8 MATN2 CTTN CD9 ARHGAP19 TBC1D2 PLAU SUSD3 RAB31 FCRLA LGALS3 LCN2 PSMB9 TENT5A CCN1 MYL9 PVRIG CD55 PRXL2C SULF2 RIMS3 CD83 IER5L TMEM45A PRKCB TSPYL5 CBFA2T3 FAP CLDN1 EDN1 CCND1 PAM NCKAP1L TSPAN1 FOSL1 APBB1IP TEX19 SLPI NIBAN2 LAT2 RGS20 TLCD1 STAP1 GRAP COL1A2 LLGL2 CASP1 S100A14 RGS13 TNFRSF12A TUSC3 LCP1 TRAF3IP3 GJB5 PROSER2 ASAP2 ERRFI1 HEBP1 CALD1 LCK ITGB2 CTSV RIN2 AKNA EVI2A ANK3 ATP9A PLEK2 DSC3 GNAI1 MAL2 MISP ADIRF IER3 TUBB6 SACS S100A10 SEC11C SGCE S100A9 TSTD1 SVIP RHOH NEURL1B MYO6 GTF2IRD1 OSBPL1A TUSC1 NNMT KRT80 DSG2 YBX3 RAB25 CNN3 PTGFRN FYN CST6 SPINT1 S100A6 TNFAIP3 COL11A1 SERPINB3 GATA6 EML6 GLMP MGST1 SACK1H PLEKHA1 CTSS CKAP4 GAS6 AMIGO2 EGR1 LAMC1 BIN2 ARHGAP23 PTPN22 TRIP6 DSG3 PLPP2 FNDC3B FAT1 PKP2 SFN TAGLN NMU BLK BNC1 SPINT2 DHX32 MMP7 CTNNA1 GTSF1 CAST TESC P2RX5 RUBCNL STEAP1 LPXN AKR1C1 QPRT FLNB GPX2 EPHA2 DHRS3 PRNP ST6GALNAC2 NQO1 GPR18 CCR7

Column: 41598_2025_23435_MOESM9_ESM.xlsx-GDSC_TCGA_CYTOi_EMC_Pac-Gene_Symbol; 41598_2025_23435_MOESM9_ESM.xlsx-GDSC_TCGA_CYTOi_EMC_Doc-Gene_Symbol
Genes (820): RND3 SLFN11 CTSG ICA1 PAWR PTHLH SNX7 VEGFC KCTD3 SRPX IL13RA1 ZCCHC7 MID1 ALDH3A2 GLIPR1 CTSZ HOXD10 LY6K IGF2BP2 CSTA S1PR5 GALNT18 NPDC1 PARVA HSPA2 ST6GAL1 LAPTM5 TMEM40 CLECL1 PXDN ARMH1 THBS1 PSMB9 NREP IER3 RAB31 RUNX3 CD151 JCHAIN HTATIP2 SH3PXD2B RUBCNL ACTN1 RFTN1 PLAAT4 SAMSN1 LYPD6B INHBB CNTRL DUSP23 SCG2 GRAP MSN AMIGO2 FOXC1 RASEF ARHGEF5 TCL1B AP1M2 MEST CDC25A PLOD2 RPS4Y1 RTL8C GALNT11 LST1 RAG1 TCF3 HCLS1 NRROS GPX7 SPARC CXCR4 TNC EVL CD48 AREG RIN2 CLIC3 FAM20C ITGA2 FTH1 GLMP BAMBI NCF4 PON2 AIF1 MOCOS TCEAL4 DCBLD2 AIM2 ACAP1 TNFRSF12A IFI27 TMEM45A ATP8B1 PHLDB2 KRT7 LY75 NUPR1 LMO2 DLK2 ANXA4 TNFRSF17 ST6GALNAC2 TLCD1 S100A9 DCK ARHGAP23 GPX8 PDLIM1 RNASEH2B KRT6B DSG2 LY86 EVI2B SHROOM3 NCKAP1L F3 S100A10 MICALL2 BEX3 CD74 CD52 RGS1 P4HA2 SH2D3C DOCK11 CD9 DKK3 EVI2A FHL2 CD69 CEP15 SERPINB2 CKAP4 HOOK1 C1RL FOXF2 ENC1 S100A13 SERPINE2 PRXL2C INHBA SELENOW KHDRBS3 ALDH1A1 NTN4 WDFY4 ANXA1 EMP1 DEF6 VIM HSPA1A TCL1A CLEC2D DDR1 SVIP OSBPL1A TIMP2 POPDC3 TBC1D2 TCEAL1 COL5A2 SLAIN1 ESRP1 IFITM1 KIF15 CST3 CDC42EP3 PCDH9 SRGN SPR SLC16A3 PRKCB P2RY10 GJB5 VPS37B PHLDA2 APBB1IP TBC1D8 GALNT3 RHPN2 STAP2 GPR65 VPREB1 SVIL PVRIG FOXQ1 BLNK BLM CNN3 ADORA2B ELF3 TRIM22 FKBP10 COXFA4L3 ANXA3 CAPG ITGA6 RRAS TNFSF10 C1S SIX4 ITGB1 MYO6 SLPI TUBB2A SIT1 TNFRSF21 KRT15 HLA-DMB PPP1R26 LCP2 SLCO1B3 ARHGAP32 FERMT3 STARD10 LAMB2 SLC27A2 GLCCI1 CD3D MLF1 ATP9A PERP BLK PRSS23 GNAI1 ALDH1A3 PAM LSR LITAF EBF1 SACK1H HAPLN1 BTK ADRB2 CYTIP CDH1 PLSCR1 ID2 MYL9 EAF2 FILIP1L RNF128 DSP ARHGAP30 PROCR RASGRP2 SPRY2 AKR1C1 ZNF101 TMBIM1 GTF2IRD1 EPPK1 COL1A1 KRT80 AGR2 GULP1 MS4A3 CYFIP1 LCP1 MMP1 RGS18 RAB33A TRIM2 AJUBA MT1E FST TES ZEB1 MYO1C LRP11 POU2AF1 COL3A1 KLF4 MMP14 E2F2 MATN2 S100A14 SGCE VAV1 EFEMP2 CRYAB BCL2A1 GAS6 RAB39B DOCK8 PPARG TSPYL5 LAT2 ITM2A SPP1 FGFBP1 UPP1 COL1A2 RHOD RAB38 MND1 DSC3 TJP1 WWTR1 CD83 OAF TESC MFNG HSPA1B CTBP2 TEX19 IGLL1 SEC11C LGMN DHRS3 BLVRB MB RGS13 TPD52L1 BAIAP2L1 SRXN1 OCIAD2 POGLUT3 CAPN2 RAB13 SULF2 CFAP251 ZNF83 TMEM51 NT5E LAMC1 GDF15 PTPRC DDX60 ANXA2 CLDN1 NFIB FUCA2 ARHGDIB AHNAK2 TASL MPZL2 ICAM2 BASP1 SP110 EGFR ANGPT1 LIMA1 GCHFR EFEMP1 ADM PHLDA1 TNNT1 KRT8 GYPC NMU HES1 PMEPA1 PTPRF SMARCA1 ADAM9 PLPP3 MYLK BACE2 FOS WWC1 EPCAM GATA6 FZD6 BEX2 CALD1 SACS OASL AVPI1 CTSL DUSP4 LMNA TGIF1 IL1B TMC4 MGST3 HLA-DPA1 FN1 STEAP1 DTX1 TENT5A QPRT COL4A5 PPM1H FLI1 FOSL1 NQO1 DOCK10 ARHGAP19 SDC4 PRKAG2 DUSP5 TSPAN8 AK4 PSMB8 FRMD6 JUP TAGLN LTB ASAP2 VPREB3 YBX3 ARHGEF10 KRT5 MMP7 KRT17 PCBD1 BMAL2 GSN CYBA RIMS3 IKZF1 EFNA1 ANK3 TCEAL9 RHBDL2 FCRLA MGST1 GPRC5A PIMREG AGRN SDC1 MAP1B LDAF1 PRKCZ PLPP2 C3 CTTN KRTCAP3 CD38 NRIP1 ITGB5 VSNL1 ME1 GLI3 BCAT1 GOLM1 ZHX2 TIMP1 PMP22 SCEL DNAJC12 MTARC2 COL7A1 KLF5 COL8A1 ADA CBFA2T3 ITGA4 MAP7 ASPH COL5A1 FBXO32 EML6 CD79A PTGR1 ARHGAP15 MMP13 BNC1 CDCP1 IRAG2 GPX2 CELF2 RGS20 BAG3 TIFA PLBD1 SPOCK1 KRT19 CTSV HLA-DRA WIPF1 PRRG1 APOBEC3G RAG2 PTPRK PLK2 TOM1L1 PKP3 ACTA2 COL4A1 AHR GBP1 KLHL6 MYO1B TRAF3IP3 PROSER2 LAMB3 TGFBI SERPINH1 CMTM4 PLCG2 PTGFRN NLRC3 CYB5A HEBP1 BACH2 LAMA3 FAT2 CYFIP2 TUSC3 TCEAL3 CFL2 CAMK2N1 PDGFA GPR18 IFI16 LGALS3BP MMP10 STC2 BIN2 HCST LAMC2 TCF4 APP CBR1 CST7 CASP1 TAF4B TCIM RHOC SASH3 CD53 GNA11 SLA RAI14 SLC67A1 HLA-DPB1 RHOBTB3 SERPINB5 SYTL2 PTPN22 LUM RAB17 SYCP2 PPIC COL18A1 MYB JAKMIP2 CCND1 C19orf33 SRPX2 CD59 EPHA2 NECTIN2 LPXN ASRGL1 EGR1 OVOL2 CAV2 IL1A RBM47 PMAIP1 FAT1 TNFAIP3 SOX9 LDHB ANXA10 CYP24A1 CXCL1 IRF6 GNG12 S100A7 IRF8 TSPO PIK3AP1 NQO2 RCSD1 HES4 SHTN1 ERRFI1 SYK PLAT CD79B PLEK2 CRAT IGFBP3 TSPAN13 CAV1 RHOH NLRP11 FYN COL4A2 PRXL2A LOX CDA FLNB TIMP3 SNX9 PRR15 KRT13 CTSB FERMT2 NID2 THAP10 MBOAT2 RIPOR2 GCSAM SOWAHC LYL1 AKNA S100A8 PYGL PKP2 LACTB2 LCK CCN2 BMP4 MUC20 SELENOP NME3 WLS PLOD1 GPNMB FAP GPRC5C FERMT1 GAL RGS16 ITGAL AXL SERPINB6 CTNNA1 PALLD C1R DHX32 PRSS57 CCDC80 P2RX5 PIR CXCL2 HLA-DMA CD72 RAB11FIP5 CAMSAP2 TM4SF1 MS4A1 SERPINB3 SERPINE1 ENAH RAB32 SEMA3A LTBP2 ATF5 PIK3CG NIBAN2 EXT1 RTL8A CORO1A COL11A1 GIMAP2 TPBG DSE AHNAK TSPAN6 PIM2 SQSTM1 NFKBIZ TBC1D10C CXCL8 CYBRD1 ESRP2 LAIR1 IFITM3 EMB KCNJ15 MYO1G LTBR MISP AEBP1 KRT6A MT2A BCAR3 CNKSR3 UACA CRABP2 GTSF1 SUSD3 NR2F2 ADGRA2 DAPP1 TRIP6 COL17A1 NEXN LIMCH1 FSTL1 S100A6 MGLL HTRA1 SLC44A3 PLS3 NEURL1B LGALS1 LLGL2 PDLIM4 ARHGAP29 PLEKHA1 SCARB2 NCKAP1 GPR160 CCN1 MAP4K1 MIMS2 CDH13 PLAU CDCA7 LGALS3 KCNK1 DSG3 IFIT1 RAB25 CTDSPL PRNP EPS8 VRK1 EMP2 HVCN1 LEF1 INPP1 CAST NNMT ADIRF CTSS LCN2 SPINT2 GBP3 TACSTD2 SGK1 TUBB6 SPINT1 RNF130 CLDN7 EDN1 TNFAIP8 TENM2 OPTN CD70 RAB34 CAP2 FNDC3B S100A11 GSDME STAP1 S100A2 SELL PXDC1 CDH3 ULBP2 PAPSS2 TMEM131L FOXL2 SPATS2L SSBP2 CFH BLVRA CLDN4 SFN NIBAN3 GPR87 KDELR3 KRT14 CD44 CTSH AKR1C2 THBS2 GMFG KRT18 TEAD4 MDK CCR7 TAF5 RAC2 GAS2L3 S100P PLEK ZNF22 DKK1 BEX1 JUN IGFBP6 HLA-DQA1 ID1 YES1 ALOX5AP ADGRA3 CDS1 CST6 ITPRIPL2 TESPA1 CD276 SH2D4A RASSF2 MYOF LAPTM4B MECOM DOCK2 ARHGAP45 S100A16 CD55 MARCKS CHI3L2 PLAUR RASAL3 ODC1 TSPAN1 SERINC2 IL18 SNAI2 CELSR1 ITGB2 TIPE2 CHST2 CEBPD ATP1B1 IFITM2 LARP6 YAP1
